Paper: PMC7436281
Gene lists read by software from the paper's tables and supplementary files (Rummagene). Names were converted to human gene symbols, whatever the organism studied; row order is not kept.

Column: MI2020-5310180.nxml--RING-type_ligase
Caption: RING-type ligases in IBD, research suggests a correlation between RING-type ligases and IBD pathogenesis (**Table 2**)  Roles of RING-type ligases in IBD patients and animal models of colitisRNF186RNF20RNF40RNF183UHRF1TRAF2TRAF3TRAF5
Genes (8): RNF183 RNF186 RNF20 RNF40 TRAF2 TRAF3 TRAF5 UHRF1
